Paper: PMC7471599
Source: Rummagene, which extracts columns of genes from supplementary tables. Genes are given as human symbols even where the study used another organism, and not in the table's order.

Column: v1.xml-Table_3-Gene
Genes (12): CSF3R, CD27, CEP89, DPYSL3, ACTN2, CMA1, DSC1, CDC25B, CLTCL1, COL4A3, CDHR3, ATXN1

Column: v1.xml-Table_6-Gene
Genes (23): ARHGEF6, FUT3, CIRBP, CLASP1, HIGD1B, FKBP1A, FIS1, CIB1, CRIPT, EBF1, APEH, ASRGL1, H2BC14, FUT6, CSNK2A1, CEP170, FAIM2, CNGB3, HES4, GALC, CNNM2, EFCAB3, CEP76

Column: v1.xml-Table_6-Gene_1
Genes (18): XRN2, SLC25A26, TARS2, PIP5K1A, NMB, YAF2, KCNF1, VPS33B, HYAL2, IDH2, TXLNG, TMPRSS9, MIEF1, SUCLG2, ZNF121, TAC1, SPNS2, SMC3
